Paper: PMC6992747 (part 2 of 2)
Source: Rummagene, which extracts columns of genes from supplementary tables. Genes are given as human symbols even where the study used another organism, and not in the table's order.

Column: 41419_2020_2228_MOESM10_ESM.xlsx-DEG-Unnamed_3
Caption: 901 genes that were significantly changed by VEGFA (differentially expressed genes: DEG, Supplementary Table **2**)  Table2
Genes (802): KMT5A, PHLDB1, FUT1, HYOU1, TRIB3, NOS3, ZC3H12C, CROT, BCL3, PRKACB, ICOSLG, ZNF70, BCL6B, DDIT3, KLF10, ANAPC11, ASMTL, PMCH, P3H4, ST8SIA4, PMAIP1, KRT19, MAFF, UBE2J1, PPP1R15B, GPX8, CTH, ANKZF1, TOX, BIRC3, BAHD1, MANF, CXCL3, CCNF, IGFBP3, SCAMP5, TNIK, BCL6, MAGT1, PRRC1, ADM, RND1, TRMT11, SERGEF, TOX2, ZNF526, DKK1, SGK3, MAFG, TAFA2, SLC2A12, DLL4, ASGR1, FAM193A, PLEKHA1, NMNAT1, PCDH17, SPAAR, ATP1B1, DEPP1, ZNF573, P3H2, TIPARP, SIK1, GSDMD, RAPGEF1, EIF2B3, TM4SF18, SLC41A2, C6orf141, CXCL1, MOSPD1, CAMK2N1, PAK1, HSPA5, FILIP1, MYO1D, ANGPT2, NALF1, SLC25A25, CALHM5, CRELD2, PHC3, CNN3, ARHGAP11A, NUP85, FOSL1, NINL, LRRC14, GDPD1, PHLDB3, TRO, ARHGEF18, SLC39A14, SYVN1, REEP2, KLF4, HK2, PITPNC1, VEGFC, SACK1D, NUAK2, TCF15, CEMIP2, MEF2A, KCNK6, SELE, PTPRE, EDN1, UNC13D, ASAP3, RNF144A, CDK6, POLI, PLAUR, CCDC7, DHRS1, IL6ST, MPV17L2, ADAMTS9, SLC7A1, SORBS2, PYGL, CRACD, MAP3K8, SERPINE1, AKAP17A, MX1, IVNS1ABP, STC2, SERP1, POLR3D, NRG3, ANKRD55, ARFGAP2, XBP1, E2F7, MCTP1, CNKSR3, CISD2, MEF2C, NFIL3, IQGAP3, ETS1, PITPNM1, KIAA0040, GPRC5A, SDC4, CDC6, NFAT5, MCM2, NCAPG, DNAJB4, PTX3, CREM, CUEDC1, NAB2, ITGA6, TSHZ1, ERMARD, NEDD4L, CDC14A, DUSP7, HIVEP2, ADAMTS10, NIBAN1, KLF9, ZCCHC14, PEX5, UROD, MCEE, RASSF8, RHOBTB1, MIS12, CCNG2, DNAJC24, TSPAN13, CPEB4, CMTM1, CD55, N4BP2, MEX3C, IDH3A, PLPP3, RDX, CABCOCO1, CSF1, SEC11C, GMPPB, CDC42EP5, NUS1, NR1H3, PRDM1, FNDC3A, INTS6L, PPIL4, MKI67, PACSIN2, ZSCAN9, PCDHGC3, ZC3H12A, HERPUD1, KDM6B, BMX, UNC5B, JUNB, SLC33A1, FARS2, SHROOM4, KLRG1, ZNF697, NFE2L2, NRARP, SIRT1, GIMAP1, FGF2, TMEM88, CLDN11, PDIA4, DNMT3B, SLC26A4, PER1, MID2, ZFAND2A, SELENBP1, FOXP1, HDAC5, SETD1B, KDM7A, NFKBID, SEMA6A, NR5A2, TBX18, CACNB1, CIC, CHST3, CD200, TSPAN11, PDE3A, PLAT, MCM10, FKBP14, ID3, A2M, KCNJ2, NR2F2, SPRY4, DNAJC3, GATA6, DUSP1, RNF145, NHERF2, EGR2, LAMP3, GBE1, RARG, CXCL2, BCAP29, IFRD1, C1orf198, ENTPD7, PSMG3, ARID5A, SLC19A2, PALLD, SLC7A5, KLF11, ACSS1, ATP5PD, CITED2, CYLD, GIPC3, PDE4D, HMGN4, COLQ, ZNF354B, SYNM, ITPR2, RUMY1, ATP2A2, GOLT1B, C2CD4B, GUCY1B1, TRAF5, GPR176, KIF26A, IGIP, CSRNP2, ZNF267, PPP1R3B, TMT1A, GIMAP6, SGK1, MCL1, BAIAP2, SIX4, FTSJ1, FLT1, VCAM1, ARHGAP28, STING1, ZNF217, ST3GAL5, PDP1, SLFN11, C12orf57, GIMAP8, KCTD11, HECW2, YPEL2, UGDH, PDGFD, ATF3, CLK1, EDIL3, RCAN3, TFPI2, MDM2, BHLHE40, MAP2K6, VEGFA, MOSPD2, RGL1, LRRC8B, SIAH2, SFMBT1, SRM, B4GALT4, INTS13, SELENOK, BMP4, TMTC2, ABCC4, NFKBIZ, PTGER4, B3GNT5, GBP1, FBXL2, CXCL8, NT5E, TNFAIP1, BACH2, CSRNP1, LYPD1, TIPE3, FOXN3, SERTAD3, DDIT4, ZNF804A, SIPA1L3, LAMA2, CDK2AP2, FAM124B, ZNF704, STEAP2, AHNAK2, SLC25A32, MIDN, F3, ESYT2, MGP, RRM2, RAB3B, STRBP, NR2F1, MYBL2, ATP2B1, TNFRSF1B, DSE, SLC40A1, EPB41L5, NDRG1, EHD3, SEL1L, ITPRIP, RASGRF2, THBD, ATP8B1, STC1, CLASP2, NR4A2, KBTBD2, SLC1A4, CABLES2, SSBP3, FOSB, ZNF593, TJP1, PPARA, TONSL, PJA2, NUCB2, RRAD, SERINC5, TSGA10, EGR1, PSAT1, SOCS6, ANO6, CCNJ, SMAP2, LAT, ATP2A1, RIPK2, LURAP1L, CCM2L, B4GALT5, GIMAP2, LHX6, CRY1, GDF3, FZD8, KLHL3, CAAP1, IL33R, CREB5, DDI2, TRIM2, ZNF143, FAM174A, CCNA1, YIF1B, C14orf93, HSPA13, PPFIBP2, ICAM1, PIM1, STOML1, KRT80, DPF3, NYNRIN, ERO1B, KCTD12, TRAF2, CDC25B, SULT1B1, CRYBG1, SERPINB8, MFSD2A, FAF1, IL33, SSH1, DOCK10, NID2, TSC22D2, GCH1, ADGRG6, ATG101, ITGB3, TNFSF15, FOXF1, PSTPIP2, WDR76, PIK3R1, PNP, MXD1, STEAP1, ADGRE5, RASD1, NFKBIA, PLPP1, TMEM50B, KLHL15, NRG1, ICAM3, HELLS, DDX60L, PLXNA2, IRS2, DNAJB5, FOSL2, CHST11, DERL2, ITGAV, FAM185A, EXO5, ANGPTL2, CXCR4, CTSH, PIGA, ALAD, P4HA1, MMP14, CGNL1, HTR1B, GNG2, TMEM54, BBC3, DCBLD2, INHBA, HSD17B2, MEGF6, NEDD9, ITGA10, COL13A1, EDEM3, SORBS1, BRAT1, CADM1, PNRC1, NOVA1, TSC22D4, SLC38A2, DGKD, MAFK, NANS, TRIB1, ZBTB10, NFIA, EDEM1, IL15RA, TFPI, PKIG, TMC4, MYO15B, PLCXD1, ARL5B, ZNF75D, ENC1, PPP3R1, STEAP3, HMOX1, RAPGEF5, MBNL1, SLC30A7, SLC17A9, PDGFA, ACE, ETV3, FILIP1L, GPR137C, PCDH12, TNFAIP3, RALGAPA2, IDI1, SLC12A2, TMEM41B, SLC4A7, CCDC190, EHBP1, NANOS3, P4HA3, LIPG, INPP5A, CCL2, FAM91A1, IRF3, KAT2B, PIM2, RP9, BMP2, SLC30A1, DNAJB9, PTP4A3, YRDC, POLE4, PTGS2, MYADM, SEMA6C, RIOK2, AQP1, IL1R1, SMAD3, HDAC9, ZBTB21, IL27RA, SPRED2, LARP1B, LRATD2, ZNF185, IPMK, HBEGF, HSP90B1, ATP8B2, ARL4C, IRAK2, ACER2, USP53, ASRGL1, NCOA7, CERT1, NOCT, SAT1, TDP1, CAVIN2, WASF3, MCM5, TREH, KIF15, NAPRT, ARL4A, ADTRP, NOG, GADD45A, FRMD6, TUBA4A, PRTG, TMED7, UBALD2, ACRBP, ZEB2, SEPTIN5, SULT1C4, RUNX1, PKD2, THSD7A, KCTD13, THSD1, RALGPS2, MELK, C2CD4A, ALDH1A1, APOLD1, CD274, SOX13, MYCN, KLF2, IER2, CPNE3, FICD, RCAN1, MTHFD2, IL1A, ARSJ, RELB, KLHDC4, WFS1, PLVAP, VGLL4, RGCC, SEC23B, METRN, ACKR3, DLG1, DUSP10, SELENOS, ESM1, FAT1, TOB2, BCS1L, SLC12A4, MOV10L1, COL12A1, OSBP2, RFLNB, CARS1, GIMAP7, FBXO32, PPM1H, MYO1E, TRAF1, RNF144B, PARP10, DUSP5, TRIB2, NR4A3, NFKB2, ZNF76, DNAL1, GAB1, CREG1, ZFP36, RND3, GAL3ST4, PLK4, IRF6, LYSMD3, THY1, UTP25, ANK3, KIAA0513, PHLDB2, MEI1, CRELD1, GARS1, DNAJB11, UACA, PUS7, PLAU, CHST1, RASGRP3, APOO, GATA3, XPA, CIPC, INTS7, PALD1, CFAP69, B4GALT1, PDE2A, ANKRD10, TMCO4, PELO, RGS2, ADAMTS1, HLX, RBPMS2, DGAT1, SPTY2D1, CAPN10, ZC3HAV1L, GDF6, HHIP, PFKFB3, TIFA, DTNB, SPEF2, MN1, TSPAN5, ELF1, PTPDC1, FKBP2, MBNL3, MYRIP, FKBP11, NR4A1, LMBRD2, COL8A1, NRCAM, PCIF1, EXOC8, RFX2, CHSY3, TMEM273, DHRS3, RAPH1, MFSD6, DNAJC6, PREB, MYL4, TLE4, DIP2C, TPP2, PARP12, ID1, ELL2, GCNT1, HEY1, STXBP5, FLRT2, SEMA6D, STARD4, ITGB8, TSPYL2, CLDN5, ACER3, AXL, TBCC, CNOT9, C2orf92, ETV5, PROX1, RNF122, TMEM39A, FOXC1, PPP1R15A, ANO1, KITLG, CCN1, CCL20, IL6, ZNF275, EGR3, EFNA5, SEC24D, KLHL6, EXT1, ANKRD1, ADAM19, CD40, PSMB9, RPS6KA1, KLF7, ANAPC2, FAM89A, TNFSF10, LIAT1, KCNN3, SLC35G2, GULP1, SLC10A7, TBPL2, RFC3, CROCC, GASK1B, NFIB, DOK5, WNT9A, SETX, PLLP, IRF2BPL, SNAI1, SDF2L1, IFT172, NEIL1, HDAC11, TCIM, GCOM1, CREB3L2, MMP10, SERPINH1, PODXL

Column: 41419_2020_2228_MOESM10_ESM.xlsx-DEG-Unnamed_4
Caption: 901 genes that were significantly changed by VEGFA (differentially expressed genes: DEG, Supplementary Table **2**)  Table2
Genes (801): PDGFD, PTP4A3, NUCB2, SDF2L1, KLHL15, ST3GAL5, PPP1R3B, CRELD2, RAB3B, FAM89A, NALF1, CCDC190, NFAT5, CXCR4, CGNL1, ANO1, DNAJB5, KLF11, PFKFB3, PSMB9, ALAD, FZD8, APOLD1, ELF1, CCNA1, ADAMTS10, PLPP1, WNT9A, FKBP2, FKBP14, IRF2BPL, GULP1, TSHZ1, RUNX1, VCAM1, SERTAD3, A2M, SDC4, TSC22D2, CXCL1, EPB41L5, GBP1, NT5E, CPNE3, RRM2, PACSIN2, DUSP7, CHST11, ELL2, NOG, RFLNB, NOVA1, CDC6, BCAP29, MEI1, IQGAP3, GATA3, PODXL, ZC3H12A, ZNF526, NFKB2, KIAA0513, SOCS6, CROCC, OSBP2, NCOA7, TMT1A, FILIP1, GIPC3, SGK1, RNF145, NOCT, THBD, MOSPD2, B3GNT5, TIPARP, ST8SIA4, WDR76, LMBRD2, BACH2, HELLS, XPA, HDAC9, IL6ST, DNMT3B, UBE2J1, PCDHGC3, EGR3, CXCL8, MBNL3, MAP3K8, PITPNC1, FRMD6, GCNT1, MID2, RASGRP3, RGL1, SLC35G2, EDEM1, PSTPIP2, STEAP1, PCDH12, PPP1R15B, DPF3, MMP10, IER2, LRRC8B, PLXNA2, SCAMP5, SLC12A2, TMTC2, C1orf198, KLHL6, MAFG, HDAC5, ARHGEF18, PREB, LHX6, ANKZF1, METRN, UROD, DGKD, BIRC3, TFPI, GSDMD, ITPR2, DHRS3, DCBLD2, MBNL1, TJP1, MYRIP, CNKSR3, SLC7A1, CREG1, SEMA6C, SAT1, KMT5A, PNP, TNFRSF1B, THY1, NUS1, SERP1, SORBS2, TRAF1, XBP1, SEMA6A, LIPG, CCM2L, KLF9, ADAM19, PIM1, MEF2A, CDC14A, IGIP, GMPPB, UACA, EGR1, EDIL3, ZNF354B, TSPAN13, CNN3, HTR1B, ZCCHC14, UTP25, AQP1, SETD1B, ITGB8, DOK5, SETX, TNFSF10, FOXF1, COL13A1, ASMTL, EFNA5, SEC23B, DHRS1, MCL1, SPAAR, CROT, PTPRE, ZNF573, CSRNP2, HYOU1, DNAJB11, CSF1, ESYT2, ATP2A2, BMP2, ID3, IRS2, ETV3, ARSJ, DNAJB9, KRT80, CADM1, GDPD1, SLC10A7, PALLD, FAT1, PTX3, LRRC14, RCAN1, SMAP2, CCNF, SIPA1L3, STRBP, CMTM1, DNAJC6, B4GALT5, PLCXD1, CSRNP1, SYNE3, KDM6B, NDRG1, CUEDC1, PLPP3, SLC12A4, PTGS2, FAM174A, ZNF275, TNFAIP3, EXT1, PALD1, PDGFA, NRG3, SLC40A1, SLC7A5, CDC25B, ETS1, PIGA, SLC38A2, CRACD, GADD45A, KLF4, NEIL1, RALGAPA2, CCNJ, TNFSF15, ICAM1, ANKRD10, UGDH, NANS, CHST3, RASSF8, DUSP5, GNG2, APOO, MCM10, PDP1, STC2, INPP5A, THSD1, NR1H3, SNAI1, ASGR1, CLK1, RCAN3, RFX2, KBTBD2, UNC13D, VEGFC, BCL6B, MANF, CIPC, MFSD2A, KLHL3, AKAP17A, DEPP1, MTHFD2, ATP8B2, DLG1, RUMY1, PTPDC1, ZNF75D, SLC4A7, P4HA1, DDI2, BRAT1, SERINC5, N4BP2, PHC3, CD40, DNAJB4, PROX1, MAFF, CXCL2, NRARP, ARHGAP28, TIFA, MYADM, POLI, DGAT1, NRG1, PCDH17, SERPINH1, NFIA, HERPUD1, ATF3, SLFN11, CTSH, FICD, B4GALT4, CPEB4, NR4A1, ADAMTS9, SLC33A1, IRF6, CLDN11, GDF6, DDX60L, ADAMTS1, NYNRIN, MYBL2, NFE2L2, FOXP1, IDI1, COL8A1, ZFAND2A, MX1, SEL1L, NR2F2, RDX, PIM2, ARL4C, MCEE, IL27RA, RIOK2, HSPA13, NHERF2, GIMAP1, HMGN4, GIMAP6, SSH1, PCIF1, FBXO32, RGCC, CISD2, MCM5, SSBP3, INHBA, NFIB, PLEKHA1, CXCL3, MEF2C, PLAU, SEC11C, GOLT1B, E2F7, TRO, ATP1B1, TLE4, ZEB2, SEMA6D, TMED7, MAFK, ACKR3, CDC42EP5, EIF2B3, HK2, TBPL2, NEDD4L, RALGPS2, MXD1, ZNF217, PLK4, TM4SF18, KCTD13, ZNF704, IGFBP3, LAT, FGF2, JUNB, RGS2, ENTPD7, NRCAM, NR2F1, LIAT1, SLC19A2, SMAD3, COL12A1, FLRT2, IL33, CAPN10, NFKBID, ARFGAP2, SERGEF, FAM185A, HHIP, CLDN5, NINL, MGP, PHLDB3, SULT1B1, ITGA6, PTGER4, FOXN3, PAK1, CTH, P3H4, GPR137C, IL1R1, KIF15, PRTG, ID1, F3, NUAK2, MOV10L1, GPRC5A, KLRG1, ARL4A, HMOX1, TRIM2, CD200, HSP90B1, NIBAN1, FAF1, PYGL, DKK1, GAL3ST4, IVNS1ABP, KCNN3, CAAP1, IL1A, CREB3L2, TMEM88, ATP8B1, ANGPT2, SELENBP1, YIF1B, MYO1E, POLE4, LYPD1, REEP2, B4GALT1, SPRY4, TMEM39A, WFS1, RBPMS2, ACSS1, SELE, PER1, ARHGAP11A, DSE, DOCK10, ALDH1A1, CRELD1, TONSL, KIAA0040, TRAF5, TRAF2, ACRBP, BMP4, PSMG3, SYNM, TBCC, ANAPC2, GIMAP2, ZNF804A, KLF10, COLQ, PPM1H, CYLD, EXO5, EDEM3, KAT2B, STOML1, ATP2A1, SIK1, CHST1, PRRC1, MYCN, MIDN, CHSY3, PIK3R1, EDN1, DIP2C, PPARA, PLAT, HSD17B2, DERL2, FOSB, NR5A2, ZNF593, IRF3, INTS6L, TXNIP, HSPA5, TSPAN5, CIC, KDM7A, MKI67, ERO1B, RNF144A, GBE1, CABCOCO1, FLT1, MOSPD1, PDIA4, PARP12, CRY1, ANGPTL2, CAVIN2, EHBP1, SLC30A1, CD55, PMCH, ITPRIP, ACE, FAM91A1, BCL3, BBC3, CABLES2, TRIB1, ATG101, ACER3, PLAUR, THSD7A, SERPINB8, CACNB1, IL33R, FAM193A, VGLL4, FOSL1, ARID5A, GAB1, ZFP36, RAPH1, KLF2, RASD1, NR4A3, DNAL1, PPP1R15A, TCF15, NID2, LRATD2, SYVN1, MEGF6, ZNF70, TOX2, CCNG2, SLC1A4, DUSP1, IL15RA, ITGA10, TOB2, UBALD2, USP53, NFKBIZ, TIPE3, ZNF143, FOXC1, TDP1, MYO15B, TMEM54, ICOSLG, LARP1B, MELK, SGK3, FNDC3A, NEDD9, CCN1, PPP3R1, CCL2, RPS6KA1, SERPINE1, STC1, PARP10, TMEM50B, RHOBTB1, PNRC1, SOX13, TMEM273, RNF144B, TSC22D4, FAM124B, P4HA3, MAP2K6, GDF3, IDH3A, SLC25A32, ANKRD1, BCS1L, TSGA10, KIF26A, NFIL3, PRKACB, SRM, ZBTB21, MPV17L2, CDK6, ADTRP, STEAP3, SOD2, NCAPG, EXOC8, CNOT9, GCOM1, ABCC4, STXBP5, IL6, UNC5B, DLL4, GATA6, ENC1, TSPAN11, BMX, CFAP69, SLC17A9, YPEL2, STEAP2, C2orf92, PRDM1, HDAC11, FBXL2, MAGT1, CD274, PMAIP1, KLF7, SLC39A14, CEMIP2, MYO1D, PUS7, TCIM, TAFA2, SIX4, FKBP11, RAPGEF5, BCL6, CREM, IFT172, HIVEP2, PLVAP, PJA2, TBX18, EGR2, PPIL4, MFSD6, ETV5, SORBS1, HLX, RFC3, NR4A2, LAMA2, WASF3, TOX, P3H2, STING1, C12orf57, NAB2, C6orf141, BAIAP2, ZNF697, SHROOM4, SLC41A2, HEY1, GPX8, PLLP, ANAPC11, ZNF76, PDE2A, C14orf93, TNIK, SIAH2, VEGFA, SULT1C4, ZBTB10, ITGAV, GPR176, ATP5PD, NAPRT, FUT1, ANK3, RIPK2, TUBA4A, YRDC, DNAJC24, NUP85, TMC4, SIRT1, CALHM5, ZSCAN9, CERT1, BHLHE40, LAMP3, PSAT1, AHNAK2, ASRGL1, ZNF267, LURAP1L, RRAD, ADM, POLR3D, DDIT4, SLC2A12, TNFAIP1, PHLDB2, BAHD1, ERMARD, PDE4D, PHLDB1, GUCY1B1, PKIG, ITGB3, CARS1, SPRED2, TRMT11, FARS2, GASK1B, SFMBT1, ATP2B1, PDE3A, TSPYL2, RAPGEF1, KITLG, MDM2, EHD3, HECW2, FOSL2, PEX5, ANKRD55, PELO, IPMK, GIMAP8, KCNK6, KLHDC4, RASGRF2, CREB5, KCTD12, INTS13, NFKBIA, SLC30A7, CCDC7, FTSJ1, RND1, C2CD4A, PKD2, KCNJ2, DNAJC3, MN1, TRIB2, FILIP1L, INTS7, PITPNM1, RND3, TMCO4, ZC3HAV1L, RNF122, CLASP2, ASAP3, ICAM3, ANO6, SEC24D, SLC25A25, STARD4, DTNB, ZNF185, MMP14, CITED2, KRT19, ACER2, SPEF2, LYSMD3, NMNAT1, CHN2, NANOS3, TRIB3, DUSP10, SACK1D, SPTY2D1, C2CD4B, MCM2, CDK2AP2, CCL20, GIMAP7, MEX3C, GCH1, TMEM41B, ESM1, MYL4, DDIT3, TPP2, ARL5B, TREH, NOS3, SLC26A4, KCTD11, ADGRG6, TFPI2, RELB, MIS12, HBEGF, ZC3H12C, MCTP1, IFRD1, SELENOS, CAMK2N1, RP9, IRAK2, RARG, AXL, PPFIBP2

Column: 41419_2020_2228_MOESM10_ESM.xlsx-bdDEG-List_of_BD-DEG
Caption: 901 genes that were significantly changed by VEGFA (differentially expressed genes: DEG, Supplementary Table **2**)  Table2
Genes (66): KCNN3, SFMBT1, FAM89A, PPM1H, MBNL3, RCAN3, ICOSLG, FAT1, MN1, SEMA6A, KIF26A, SPRED2, SLC26A4, MFSD6, PROX1, FOXF1, ADAMTS1, MAFG, NOG, LAMA2, RBPMS2, CXCR4, FOXC1, RND1, CAMK2N1, NIBAN1, EHD3, COL12A1, TCF15, GIPC3, TJP1, ACSS1, PDGFA, UNC5B, GAL3ST4, PCDH17, LHX6, GDF6, CRYBG1, ANO1, DOK5, EGR3, MYCN, GATA6, KLF4, CADM1, RRAD, ZNF573, STC1, IRS2, HDAC5, RGCC, DLL4, BAHD1, PPARA, MYO15B, IGFBP3, BACH2, PPFIBP2, WNT9A, NRG1, CCNA1, MCTP1, PAK1, ANK3, NRG3

Column: 41419_2020_2228_MOESM10_ESM.xlsx-bdDEG-Unnamed_1; 41419_2020_2228_MOESM9_ESM.xlsx-bdDEG-Gene
Caption: 901 genes that were significantly changed by VEGFA (differentially expressed genes: DEG, Supplementary Table **2**)  Table2
Genes (65): CADM1, GDF6, NIBAN1, PAK1, BACH2, EHD3, SPRED2, KCNN3, MYO15B, COL12A1, FOXC1, RRAD, MYCN, KIF26A, SEMA6A, GATA6, ANK3, FOXF1, RBPMS2, PPM1H, MN1, MCTP1, FAM89A, TCF15, RGCC, ANO1, DLL4, SLC26A4, CAMK2N1, LAMA2, CXCR4, ZNF573, WNT9A, IGFBP3, MBNL3, NRG3, ACSS1, RND1, STC1, NRG1, PPARA, MFSD6, UNC5B, EGR3, HDAC5, LHX6, SFMBT1, NOG, ICOSLG, ADAMTS1, MAFG, TJP1, IRS2, BAHD1, GAL3ST4, CCNA1, PDGFA, DOK5, PCDH17, PPFIBP2, GIPC3, KLF4, FAT1, PROX1, RCAN3

Column: 41419_2020_2228_MOESM9_ESM.xlsx-TSS_K_cluster-DEG
Caption: that were cultured overnight in low serum and no VEGFA, and then stimulated for **1**  Table1
Genes (5): C4A, C5, C6, C2, C3
